Paper: PMC8966751
Gene lists read by software from the paper's tables and supplementary files (Rummagene). Names were converted to human gene symbols, whatever the organism studied; row order is not kept.

Column: CMMM2022-4703524.nxml--Gene_B
Caption: gene set and HDAC3 in LAML as well as its expression (Figure S1-A and **Table 1**)  Interaction between HDAC3-related gene sets and HDAC3SLC35A4PFDN1PSMB10MEF2DTRIM6NUCB2DBNLPSMD4ZNF486NUP93SDHAFHZNF826PZNF93OXA1LATP5F1BSLC25A5ATP5F1AZNF665NDUFS2SSBP3CST7EMID1ZNF566
Genes (23): ATP5F1A, ATP5F1B, CST7, DBNL, EMID1, FH, MEF2D, NDUFS2, NUCB2, NUP93, OXA1L, PFDN1, PSMB10, PSMD4, SDHA, SLC25A5, SLC35A4, SSBP3, TRIM6, ZNF486, ZNF566, ZNF665, ZNF93
